Paper: PMC9768578
Gene lists read by software from the paper's tables and supplementary files (Rummagene). Names were converted to human gene symbols, whatever the organism studied; row order is not kept.

Column: mmc3.xlsx-list_comparison_results-Item
Caption: genes that are differentially downregulated upon at least 2 BRD9 compound treatment is provided (**Table S2**)  Table S2. List of genes downregulated by chemicals
Genes (275): ABCA5, ABI3BP, ACSL3, ADAM12, ADAMTS4, ADAMTS5, ADAMTS7, ADGRG6, ALDH1L2, ALPK2, ALPL, AMIGO2, ANK3, ANKRD28, ANLN, APCDD1L, ARG2, ARHGAP11A, ARL4C, ASAP2, ASPM, ASPN, ATP13A3, ATP2B1, AURKA, AZIN1, BGN, BTBD19, BZW1, CABLES1, CANX, CCNB1, CD109, CDH11, CDH13, CDH2, CDH6, CDK1, CDKN2B, CENPE, CENPF, CEP55, CKAP5, CLCF1, CLMP, CNST, COL12A1, COL16A1, COL3A1, COL4A1, COL5A2, COL5A3, COL6A1, COL6A2, COL6A3, COPB1, CORO2B, CPD, CXCL12, DACT1, DCN, DDX21, DEGS1, DEPDC1, DKK1, DLG1, DLGAP5, DMD, DNAJB4, DNAJC10, DNAJC3, DPY19L3, DPYSL2, DSE, DSG2, DSP, ECT2, EFEMP1, ELN, ELOVL5, EML1, ENPP2, EPAS1, EPS8, F2RL1, F3, FAP, FAR1, FBN1, FLRT2, FLT1, FN1, FOXM1, FOXS1, FRMD6, FSTL1, FZD8, G2E3, GALNT7, GASK1B, GDF6, GMFB, GNB4, GOLGA4, GPR176, GREM1, HAPLN1, HAS2, HEATR5A, HECTD2, HECW2, HES1, HEY2, HHIP, HMMR, HS6ST1, HSD17B12, IDE, IGFBP3, IGFBP5, INHBE, INSIG1, IQGAP3, ITGA1, ITGA4, JAG1, KAZALD1, KCNG1, KIF11, KIF14, KIF20A, KIF20B, KIF23, KIF4A, KLF10, KLF6, KRT34, KRT7, KRT81, LAMA4, LANCL1, LDLR, LGR4, LGR5, LMNB1, LOX, LOXL3, LPAR1, LRRC17, LTBP2, LUM, LYPLA1, MAGT1, MAMDC2, MCFD2, ME1, MEF2A, MEST, MGAT2, MGP, MGST1, MICAL2, MKI67, MLLT11, MME, MMP16, MN1, MT-ND4L, MTDH, MXRA8, MYH10, NAV1, NCAPG, NCKAP1, NDC80, NEDD1, NEK7, NETO2, NID2, NOTCH3, NREP, NRG1, NRP1, NTN4, NUAK1, NUSAP1, NXPH4, OLFML2B, OSBPL8, PANK3, PAPPA2, PCDH1, PCDH10, PCDH18, PDCD1LG2, PDE5A, PEAK1, PIK3C2A, PLEKHA1, PLK1, PLXDC1, PLXNA4, PODXL, POSTN, PRC1, PRRX1, PRSS23, PTGS2, PTPN13, RAB23, RACGAP1, RAD21, RASSF8, REEP3, RGS4, ROR1, RP2, RTN4, S100A4, SACM1L, SASH1, SCG2, SCOC, SCRG1, SCUBE3, SDC2, SEL1L3, SEMA5A, SERPINB7, SFRP1, SLC39A6, SLC4A7, SLC8A1, SMC4, SMC5, SMG1, SNAI2, SPHK1, SPON2, SRGN, ST6GAL2, STAT1, STK38L, SULF1, SYNE1, SYNPO2, TBX18, TCEA1, TEK, TENM2, TFPI, TFPI2, TFRC, TGM2, THBS1, THBS2, THBS3, TM4SF1, TMPO, TNFAIP6, TOP2A, TPBG, TRIB1, TTK, UACA, UBXN4, VCAN, WARS1, WNT5A, XPO7, ZBTB38, ZEB1, ZFHX3, ZFP36L1, ZMAT3
